Paper: PMC8452964
Gene lists read by software from the paper's tables and supplementary files (Rummagene). Names were converted to human gene symbols, whatever the organism studied; row order is not kept.

Column: Table_3.XLSX-Sheet1-Table_S3_The_list_of_RT-qPCR_primers
Caption: using Maxima SYBR Green/ROX qPCR Master Mix (TS). Sequences of primers are provided in **Supplementary Table 3**  Click here for additional data file
Genes (6): B2M HIF1A RAB3D SOX11 UBR4 VEGFA
